Paper: PMC5784859 (part 1 of 4)
Source: Rummagene, which extracts columns of genes from supplementary tables. Genes are given as human symbols even where the study used another organism, and not in the table's order.

Column: NIHMS921103-supplement-supp_table1.xlsx-nk-Unnamed_0
Caption: expressed genes (logFC > 2, FDR < 0.05) in at least one cell type (**Supplementary Table 1**)
Genes (343): PARP8, CASP10, CALCOCO2, ITM2C, APOBEC3A, DHX58, TASL, SEPTIN9, GPR171, CCL8, UBE2L6, PRR5L, ARLN, ITGB2, SP100, IGSF6, PWWP3A, IFNAR2, CHRNB1, RAMP1, RNPEPL1, CD164, CIMAP1B, BBC3, SNX6, IFIT2, MAP2K3, AZI2, RNF213, IRF9, SNAP47, OAS3, CHMP5, ZC3HAV1, IMPDH2, SETX, XBP1, PRF1, FES, CCL2, DENND1C, TARBP1, LGALS3BP, SBK1, CRELD2, SDF2L1, PRR5, TRAFD1, TBC1D1, BAG1, TMEM14C, TMEM140, SOCS3, SELL, FANCA, IFI16, NUCB1, GMPR, CMTR1, PARP10, PRKD2, NELL2, KBTBD2, ELF1, BLZF1, LMO4, CD69, CD48, TRIM14, CXXC5, SCARB2, PNPT1, DCK, ZNF765, GALM, DUSP5, ANXA1, EPSTI1, PSMB9, LAMP3, HELB, RPP21, LPIN2, DNAJB9, SUN2, GNG5, PIK3AP1, LGALS9, IFITM1, TRADD, ITM2A, MASTL, HERC5, IFIT3, SHFL, MX1, CTSS, TTC39B, PICALM, ABHD14A, TMEM123, KCNA3, VAMP5, GPR155, DTX3L, DNPH1, PHF11, GCH1, PTGDR, ZRSR2, NDUFAF6, RSAD2, UNC93B1, BLVRA, HAPLN3, TAGAP, CMPK2, IFIT5, GBP4, FGR, CCL7, NME3, FASLG, CTDSP1, GPR180, TECR, GSDMD, PLSCR1, PPM1K, IDO1, GBP2, TRIM22, GZMK, UTRN, MYD88, SAMHD1, CD38, STAT2, KRT81, PXMP2, MYCBP2, LAG3, IFIT1, PPP1CC, DENND5A, RALGDS, TMEM170A, NEXN, ODF2L, STOM, IFI44L, MYL12A, TMSB10, PARP11, STAT1, STX6, IFI6, XAF1, KLHDC7B, SLC25A28, FDX2, PML, CASP1, SLAMF7, MNDA, FRMD4B, CXCL10, CNP, SMAGP, GTF3C1, CTSL, PILRA, RTP4, ENDOD1, MDK, IL2RA, DEXI, FAS, SAT1, EXOC2, C1GALT1, TRIM69, MAP3K8, IFITM2, GPX1, SLFN5, CD53, TENT5A, TAP1, MTHFD2, NUB1, TRIM38, SP140, MT1F, NT5C3A, NDUFA9, TNFSF10, FCN1, PPP2R2A, DDX60L, CXCL8, SIGLEC7, SPHK1, PGAP1, UROS, HM13, MCL1, C3AR1, MIB2, PLD3, N4BP1, CXCL11, PRSS23, SRM, CCR1, HMOX1, GBP1, SAMD9, TNFSF13B, PCGF5, CTSA, WARS1, IFIH1, PSMB8, DAPP1, CD82, CSTF1, MAGEF1, NME4, DDX27, TIPARP, GBP3, KRT86, EIF2AK2, THEMIS2, IFITM3, IL18RAP, ORAI3, RIGI, DDX60, OAS2, TDRD7, NT5DC1, STAP1, PARP9, RABGAP1L, IRF7, HERC6, STAT3, LY6E, HSPA5, ANKIB1, NPC2, ACOT9, MICB, BST2, IFNG, MOV10, SMCHD1, SPSB1, TMEM150A, ADAR, TMC6, TRIM56, CASP3, PIM2, CARD16, POLG2, CD68, NAPA, CLEC2D, FBXO6, ICAM2, FXN, APOL6, ACTA2, DRAP1, ZBP1, NRROS, ARK2N, IFI35, TAP2, REPIN1, IL1RN, APOBEC3B, HELZ2, AIM2, NMI, TRIM25, PSMA2, PARP14, HES4, DNAJA1, OASL, USP15, ETV7, PI4K2B, KPNB1, SLC38A5, VPS37B, TRIM5, OAS1, HSH2D, SP110, CCS, FGFBP2, L3HYPDH, RBCK1, ZNF419, TRIM21, CALHM6, CNDP2, GBP5, SAMD9L, MPHOSPH9, LRRC59, TRANK1, NAPRT, CD47, LAP3, EHD4, SOCS1, ISG20, HAVCR2, IFI44, DYNLT1, XRN1, EIF3L, PARP12, MX2, CCND2, L3MBTL3, MT2A, SPATS2L, ZNFX1, TYMP, IL15RA, TREX1, MPHOSPH6, PNPLA2, GRAP2, ISG15, LPCAT1

Column: NIHMS921103-supplement-supp_table1.xlsx-nk-featureData_symbol
Caption: expressed genes (logFC > 2, FDR < 0.05) in at least one cell type (**Supplementary Table 1**)
Genes (342): ZNF419, PML, GPR171, GBP2, MT2A, IFNG, PARP8, ZC3HAV1, ADAR, EIF2AK2, PLSCR1, HERC6, CD48, TRIM25, ELF1, PPM1K, ZRSR2, FXN, MAGEF1, C1GALT1, PARP12, LAP3, TMC6, GBP4, GNG5, CMPK2, IFITM1, TMEM123, SDF2L1, NME3, TAGAP, THEMIS2, IFI35, SPHK1, LY6E, ZBP1, MICB, MYL12A, CCS, CTSS, TNFSF10, BLZF1, TAP2, N4BP1, XRN1, SAMHD1, CCL2, ZNF765, DENND5A, SHFL, MX2, POLG2, NELL2, MAP3K8, IFI44, HMOX1, XBP1, CALHM6, XAF1, TMEM170A, IFIT5, VAMP5, GBP1, PPP1CC, MPHOSPH6, ENDOD1, IFI16, HSH2D, IDO1, APOBEC3B, SRM, DCK, NDUFAF6, PSMB8, SCARB2, TRANK1, CMTR1, MX1, KBTBD2, TAP1, MDK, OASL, DDX60L, ARK2N, IL15RA, TRIM14, NUB1, TRIM5, TENT5A, GBP5, LAMP3, GMPR, CD68, HELB, IFNAR2, HELZ2, CCL3, PIM2, CD38, AIM2, CHMP5, HAPLN3, SLFN5, PPP2R2A, NDUFA9, SOCS1, CASP1, OAS3, PARP9, TMEM150A, TRIM21, GRAP2, TDRD7, TMSB10, CD47, SMCHD1, APOBEC3A, MIB2, STX6, PILRA, HES4, ZNFX1, UNC93B1, PSMB9, APOL6, ANKIB1, TRIM69, FGFBP2, REPIN1, SPATS2L, KCNA3, PRKD2, VPS37B, UROS, ARLN, TRIM56, IMPDH2, IFIT3, HAVCR2, ISG20, ITM2C, CASP3, ETV7, IL1RN, PRR5L, RAMP1, LPCAT1, STAT2, PICALM, IFIT2, USP15, EHD4, PARP11, TRAFD1, LGALS3BP, PIK3AP1, IFITM2, EPSTI1, LRRC59, CARD16, MNDA, SBK1, FGR, MOV10, PTGDR, TRIM38, TASL, PHF11, HSPA5, DNAJA1, LAG3, CXCL11, IFI6, EIF3L, RNPEPL1, PARP10, L3MBTL3, CCL7, LMO4, CTDSP1, CALCOCO2, DNAJB9, SP140, GTF3C1, SLC38A5, HERC5, LGALS9, GZMK, PNPLA2, ACOT9, MTHFD2, PGAP1, AZI2, GPR180, RSAD2, SOCS3, ISG15, IFITM3, IL2RA, STOM, DHX58, GBP3, PLD3, MAP2K3, IRF7, NPC2, FBXO6, DDX27, CASP10, TREX1, UBE2L6, EXOC2, OAS2, SUN2, PARP14, GPX1, TIPARP, ORAI3, STAP1, TARBP1, MCL1, TTC39B, L3HYPDH, BST2, STAT1, FCN1, ICAM2, DTX3L, NAPRT, TMEM140, NMI, KRT86, NUCB1, GPR155, CD53, PNPT1, GALM, DYNLT1, SELL, SAMD9, IL18RAP, TBC1D1, ITGB2, RIGI, SPSB1, UTRN, KPNB1, CIMAP1B, TMEM14C, CNP, STAT3, DUSP5, CD164, PCGF5, CSTF1, SLAMF7, KLHDC7B, SNAP47, NEXN, CD82, TYMP, ANXA1, DNPH1, CNDP2, SMAGP, NME4, TECR, MPHOSPH9, PSMA2, CTSL, CCR1, PRR5, NT5DC1, NRROS, FDX2, SP100, FASLG, RPP21, ODF2L, IFI44L, CRELD2, RABGAP1L, DAPP1, CXXC5, DRAP1, FAS, WARS1, C3AR1, FES, GCH1, CTSA, IFIT1, HM13, SAMD9L, BLVRA, CLEC2D, TNFSF13B, PXMP2, CCL8, FRMD4B, NAPA, ABHD14A, ACTA2, BBC3, RNF213, MASTL, GSDMD, CXCL8, MYD88, PRF1, SAT1, DEXI, KRT81, SP110, CHRNB1, NT5C3A, RALGDS, RBCK1, SLC25A28, TRADD, DENND1C, MYCBP2, BAG1, SIGLEC7, DDX60, CXCL10, IFIH1, FANCA, CD69, TRIM22, ITM2A, SNX6, OAS1, IRF9, RTP4, MT1F, IGSF6, CCND2, LPIN2, SETX, PRSS23, PI4K2B

Column: NIHMS921103-supplement-supp_table1.xlsx-cd16_mono-Unnamed_0
Caption: expressed genes (logFC > 2, FDR < 0.05) in at least one cell type (**Supplementary Table 1**)
Genes (1160): CORO1B, ADPRS, THYN1, SLC38A6, ZNF684, DRAP1, KMT2A, TBXAS1, TMEM14B, KDM6A, CD69, SAMHD1, RNF213, NLRC4, CDKN2B, GMDS, C1orf122, RTP4, TIPARP, IFI27, LCP2, PI4K2B, NAXE, TAF1B, BIRC3, ZNG1E, ADA2, PDCL3, RANBP2, FRMD3, IL1B, AIMP2, BET1, BLNK, GADD45GIP1, TMEM218, BLVRA, N4BP1, RPN2, UTP11, RIN3, NIBAN1, HSP90AB1, ITFG2, BCL6, PHACTR2, GBP4, MXD1, MEF2A, EBNA1BP2, ACAA1, FAM241A, EHD4, HACL1, PHKG2, DUSP23, RNF19B, WDFY1, SLFN12, SELENOM, PRPSAP2, CCDC71L, ECI2, DRG2, KIF22, OSGEP, CXXC5, PLOD1, KIAA0930, TMEM107, TRIM14, NUB1, APOL2, FBXO38, CA1, NEDD9, TRIB2, IMP3, EFNA4, DDX27, SLC25A11, BATF3, ARL16, PARP4, FUT4, PPIF, EIF2B4, CCDC69, SOCS1, PLA2G15, SMIM14, PRKD2, CASP4, IDO1, RALB, YBEY, SPSB1, DPEP2, DCK, YWHAQ, RASSF4, ITGB1, GNA15, MRPL17, C1QB, LGALS3BP, TIMM13, FKBP5, RERE, ABHD14B, RASGRP3, ABCC3, EML3, HIBADH, ARL3, WDR41, CDKN1C, NFATC1, DAP3, GLOD4, VEZF1, TNFSF14, DDHD1, CHP1, TMEM60, BARD1, SLC41A2, C1QC, SAP18, TIMMDC1, PLD4, PPA1, C3orf38, TOR1B, LMNB2, TRAPPC2L, QPCT, TWF2, TNFSF13B, CYBRD1, DNAJC15, SLC66A2, DNAJC13, GJB2, MNDA, GPR141, MRPS34, PCDH12, CD163, TNK2, S100A2, SMU1, TCN2, MPHOSPH6, USP15, DEFB1, ATP2B1, H2BC5, SIGLEC10, FEM1C, IL27RA, STX17, STAT2, LILRA5, TBC1D9B, CLEC4F, RRBP1, EMP1, UBE2D1, FCGR1A, GTPBP1, TXN, TMEM140, ZNF277, TSPAN13, PTGES, EIF4B, NAGK, CMC2, GALM, CORO1A, BMF, EXOSC9, CXCL11, DNAJA1, GANC, BAK1, CLIP4, PLAC8, MYH9, HBEGF, HSPA1B, RPS6KB2, CD164, SLC37A1, EPSTI1, CTSC, PAPSS2, P4HTM, PPM1M, GOLGA4, TAFA2, QSOX1, CHST12, UBXN2A, JADE2, OPTN, MCOLN1, IFIT5, SP140, CLEC2B, LRP1, APOBEC3C, VCAN, KPNB1, ZBTB7B, HIPK2, RANBP6, CYTH4, SNX2, CD40, ELP2, NME3, RAB31, CH25H, RUFY3, PFKP, NFIC, SCLT1, EIF4E3, DDX60L, PRR5, SH2B2, KLHDC3, ARMCX1, TMEM204, GCNT1, EDEM1, MFN1, PDCD7, SNN, TSLIG3C, EXOSC7, RAB8B, UBE2S, ST3GAL5, SLC4A7, SLC11A1, PPP1R17, IGSF6, UBE2L6, OAS1, FNIP2, RANGRF, PRPS2, DIMT1, PARP10, SERPINB1, EGR3, GIMAP7, SAXO6, NASP, TMEM134, RPL26L1, SLC30A5, APOBEC3G, LMO2, GRIN3A, ELF1, C8orf33, CXCL9, GBP5, PWWP2B, CLEC5A, TMEM123, NEXN, C1orf35, MOB3C, ASPSCR1, PELI1, REV1, ALG3, ENG, KIAA0040, CEP19, PMPCA, MICB, SERPING1, CMTR1, ARHGAP27, ARRB1, CERS6, LYPLAL1, ERBIN, CD151, PARP14, FLYWCH2, NCOA7, SCIMP, KLF7, ERCC5, B3GAT3, PATL2, DRAM1, DENND2D, PARP12, SFMBT1, TIPE1, GLIS3, RBMX2, ENO1, CNTRL, ZNF496, SPATS2L, CYREN, SELL, ARHGAP25, BCL2L14, PABIR3, PSME2, PCM1, TRIM5, NECTIN2, RUBCN, HK2, RRAS, LMO4, NBN, ELAVL1, AXL, CCL22, FBXO6, CNPY3, FUCA1, SCPEP1, HSH2D, NLK, TBC1D10C, IFIT3, TVP23A, ERO1A, RPIA, CD101, CHMP5, CD274, COASY, EEPD1, SIRT2, GUCY1B1, ZBTB43, GFER, FKBP11, GNA12, DDX46, ZC3HC1, PA2G4, OSM, FERMT3, SSB, LAG3, APOL1, RTCB, C2orf68, HSPA1A, SLC18B1, MLKL, PRPF31, TENT4A, TIMM10, CXCL12, CXCL2, TAX1BP3, EIF4EBP1, HDAC6, CD72, IFI44, ZNG1B, PDK4, RIN2, BLZF1, ARK2N, RUVBL1, AIM2, CBX1, ARL8B, OXA1L, TNFAIP6, SAMD4A, GLT8D1, GTF2B, APOBEC3F, HDAC1, NUMB, RHBDF2, MED13, ZBP1, ABCD1, PHACTR4, SLFN5, KIFC3, UCK1, PLEKHF2, RAB8A, MS4A6A, LY6E, CHST15, TAPBP, MASTL, IL4I1, RPL6, TRIM69, ZNFX1, H2AC6, AP5B1, WDR18, GLRX, CFLAR, BBX, NFKBIL1, RPL7L1, TRIM25, HAPLN3, STAT1, CYB561D2, TANK, PMP22, PDE4B, NELFCD, MED25, GLT1D1, NSMF, ELMO2, CCR7, APOBEC3A, C21orf91, CHRNB1, SIGLEC1, LYN, CAT, ISG15, SGTB, ETV7, CDS2, PCGF5, HS3ST1, CCDC85B, CASP3, AMPD2, GTPBP4, SGPP1, GPD2, RAB34, RPL5, APPL1, RSAD2, LAP3, CD300E, THOC6, RGL1, FXYD6, STX3, RBM43, RNF130, RELA, NDUFAB1, H2BC11, TMX1, GIMAP8, KCNN4, YIF1B, KLHDC7B, PARP11, FOXN2, HPS4, SMARCA4, TTC38, IFI35, PHF19, SDR39U1, CALCRL, TRIM21, ACOT9, TMEM186, SCARB2, ADRB2, XAF1, XRN1, FMNL3, MCRIP2, CDC16, SOWAHD, SLC35E3, ARL8A, S100A12, STAP1, ZNF217, HES1, DNPH1, FCGR3B, H2BC4, CCL7, SAMD9, METAP2, SCIN, SRSF6, CCRL2, ENDOD1, SP140L, SNX6, CD14, CD38, GFM1, ADPRM, PTDSS1, TBCD, FAS, NDUFB8, EBI3, ZNRF2, CNPPD1, RABGAP1L, CAST, TDRD7, PMEPA1, RBL2, RPL17, PNPLA6, BRCA2, PID1, UCP2, EPB41L3, ATG3, ALDH16A1, UBAC1, LPIN2, STX18, ASCL2, ZCCHC2, CBR1, TCTA, PIK3AP1, MMP19, RASSF2, ARHGAP24, TAGAP, GBP3, RUMY1, KCNMA1, IFI44L, RPP25, SNX18, C9orf72, NCOA2, SMCHD1, PHLDA1, ITM2A, IFI6, HEXD, MX1, TARBP1, P2RY11, ARHGEF3, DDX60, C17orf67, ANKRD22, UBE2Z, CEBPA, MKNK2, CATSPER1, TSTD1, USP18, GTPBP2, CLEC2D, HSP90AA1, NSMCE1, PSMA4, PTP4A1, EDARADD, ZC3HAV1, NUP62, NAB2, HDHD5, SORL1, AGO1, TMX2, TRIM56, NCF1, TRIM22, RPS6KA5, WARS1, CPD, LAGE3, HELZ2, PBXIP1, AK4, DHX58, SKI, KLF6, GMPR, MOV10, DTYMK, CALHM6, DDX18, DCTPP1, TUBA4A, IFI16, NT5C3A, VNN2, ATP5MC1, NAA25, TMEM160, A1BG, NXT2, APH1B, FURIN, HMGN1, PRAM1, POLR2E, FOS, DYNLT1, CDC42EP2, GNG5B, BTG3, KDM1B, TAP1, THBS1, CRIP2, CSRNP1, DENND1B, HAGH, RPGR, OAS2, ABHD5, CNN2, VSIR, ANXA2R, TAGLN, CMKLR1, CTSL, DHX57, GSDMD, TRAFD1, RHOF, SAT2, CNP, DHRS9, DOCK8, SP110, THAP11, IFITM2, STIMATE, CYP1B1, SLC38A5, STX11, OSBPL9, CFB, IL6, DGLUCY, CCNA1, CENPW, FGD2, PREX1, SPTLC2, RUMY2, MAP1LC3A, ISG20, C1GALT1, GRAP2, DECR1, LMNB1, ICAM4, KCNAB2, TMEM147, LAMP3, TMSB10, C1GALT1C1, PGAP1, MIA3, PHF11, ABCE1, ATP13A1, PMM1, SLC39A8, CD48, HESX1, MSR1, SEMA4A, CTSZ, DEDD2, HERC6, EDN1, JAK2, TOMM40, DUSP5, PARP9, PDE3B, S1PR4, BTN3A3, TAF3, CLIC2, CCL2, SELENOO, ZNF511, CD27, FMNL2, UBL4A, PLXDC2, LGALS2, CSTF3, TPST1, HPS5, RFX2, NEK6, IFITM3, LILRB2, DAB2, TBL3, SACM1L, UAP1, MACO1, CASP7, PLIN2, CCR5, PFKFB3, JUP, CD79B, MCTP1, PROCR, ATL3, NECAP1, RASGEF1B, PHF20, GPX1, IL4R, COMMD3, ACTA2, PARK7, PGP, CKB, HMOX2, EXT1, TMEM14C, OSBPL5, SMPDL3A, STK3, H2BC21, YPEL3, BCL7C, CD44, MAP3K20, MRPS15, MITF, NDUFS1, MOB1B, BATF2, FAM177A1, DAPP1, SLC25A28, SLC39A3, CACNA1A, APOL6, GADD45B, CAMK2D, HRAS, TPMT, SMG6, MAP4K4, UBA7, MAZ, ANKFY1, SDSL, SIDT2, SDS, IL27, IGFBP4, BTN3A1, CST6, SAT1, GIMAP4, HES4, TRIB1, PLPPR2, SNX10, NR4A3, DUS2, ADM, METTL25B, TFEC, CAMK1, HIVEP3, CCDC50, MYL12A, DNAJB4, TGM1, TCF4, IDH2, IL1RN, CCSER2, RBMS2, IL15RA, HTRA2, SNRNP25, CD180, SNX5, TFDP2, CIRSR, CMPK2, OASL, PRKAR2A, ADAM19, HACD4, PPP2R2A, AAMDC, MELTF, RIPK2, CLDN23, ETNK1, SERPINB9, COPRS, BRIP1, CASP10, SRD5A1, C2, FAM8A1, TELO2, VPS26B, MYG1, CUL1, PARP8, RIPK1, PRKCE, PRADC1, CGAS, GPR180, UNC93B1, GAPT, TPM1, SFT2D2, ZBTB4, ERCC1, IFIT1, HAVCR2, PTRH1, BAG1, GM2A, TENT5A, OAS3, NUPR1, MTHFD2, EIF2AK2, TRIM38, CD1D, CNDP2, ADPRH, CASP8, GIMAP5, ARID3A, NABP1, IRF8, VNN1, LTA4H, SLC31A2, HERC5, ATF3, TLR4, BCCIP, GIMAP2, PRRG4, MRNIP, ECHDC1, SEPTIN9, RPS6KA1, NUDT16L1, PARP15, TRADD, TNFSF18, ERC1, TIMP2, THUMPD3, SYNE2, PRR5L, PPM1K, SLC2A8, PSMB9, TNFRSF8, VASH1, EXOC3L1, MAP3K4, TMEM229B, IFITM1, MAPRE2, IRF7, PSMD14, NINJ1, STOM, SCGB3A1, VAMP5, ZNF428, WBP1L, MCL1, FGL2, ACOD1, SH3BP5, BLTP1, IL15, ARL5B, FUCA2, IFIT2, KLHDC2, AHCTF1, PPM1D, MARCHF2, GEMIN6, RCN2, SEC63, ZDHHC24, GCNT2, MT2A, METTL18, GNB4, EIF2B5, QARS1, SLC35A5, GAPVD1, PPAN, SMARCC1, FAM89B, CD9, FBXO7, DEK, PRLR, GALNT1, PDGFRL, LIPN, POP5, AKAP7, SLC27A3, FMR1, PDE7A, ATP6V1H, PLAAT2, SEC16A, GUCY1A1, PMVK, NOTCH1, ATXN1, PLSCR1, SLC15A4, SLAMF7, FASTKD4, TIA1, TFPT, PRF1, SDHAF1, SEH1L, ATF5, BICD2, FFAR2, NMI, RPS6KA3, SAMD9L, SMS, TNFSF10, LGALS8, IER3, P2RY6, NXT1, EHD1, ATP13A3, GPR155, H4C8, APOL3, TNFRSF12A, ACYP1, GCLC, LYPD2, CFAP20, IRF9, NADSYN1, CX3CR1, CD2AP, MDK, TAP2, CPEB4, KCNJ2, FCN1, ODF2L, CD80, FIS1, TLR7, HPSE, ENPP2, RILP, IRF2, HINT3, MORN2, ECH1, GART, PGD, HGF, RICTOR, RMND5A, HNMT, TKT, TOMM5, TMEM106A, CDA, IRGQ, FAM111A, SUB1, ILKAP, GCA, CCR1, CXCL3, GSTA4, DTX3L, USP33, NUP214, OSBPL1A, LILRB4, ST8SIA4, PUSL1, N4BP2L1, S100A8, GBP1, CLIC4, HERPUD2, DDX55, SLC6A6, SET, NAPA, SLC49A3, ANKRD27, UBE2F, SCML1, APEH, UCKL1, CRTAM, CDC73, JAML, TEX264, ZSCAN16, TMEM141, PI4KB, ZNF37A, RNF138, SHFL, PIM2, RAD9A, SP100, IFIH1, NADK, TREX1, PNPT1, PRDX4, LRG1, RGCC, GCH1, CXCL10, PKD2L1, ITSN1, CPED1, C1QA, ARHGDIB, NT5C2, PPARG, GRHPR, GLG1, MX2, IQGAP2, BAG3, RIGI, RBMS1, PABPC4, AIDA, PLEK, CLMN, USP34, VPS51, DNAAF1, ZNF780A, PMAIP1, ADAMDEC1, TMEM268, ASGR1, CARD9, ID3, BMAL2, LILRB1, RMI2, KLHL18, SDC2, MEFV, GBP7, SRSF4, TASL, STAC3, EIF3B, TYMP, ARHGAP18, PSMG3, RBBP7, TRANK1, LGALS9, ARHGAP9, PLAAT3, MANBA, RBCK1, CXCL8, IGFBP7, BST2, ORAI3, GALNT11, CKAP4, H3C4, BTN2A2, CD59, PRDX5, CYP27A1, TTC39B, GLIPR1, PML, RAB29, RNF114, HELB, CREM, PATL1, ASL, RNF19A, HIP1, PSMA2, TMEM63A, SIVA1, TPST2, BAZ1A, NHLRC3, VCPIP1, MCOLN2, TMEM205, G0S2, DNAJA4, MS4A4A, TLK2, CCL8, MCEMP1, ADK, INSIG1, PLAAT4, HDX, ARB2A, SMAD7, PRXL2C, EIF3L, AKR7A2, ALPK1, ST3GAL1, HSPB1, AQP9, RRAGC, ADAR

Column: NIHMS921103-supplement-supp_table1.xlsx-cd16_mono-featureData_symbol
Caption: expressed genes (logFC > 2, FDR < 0.05) in at least one cell type (**Supplementary Table 1**)
Genes (1168): IL15RA, AIM2, NR4A3, IMP3, CNP, BAK1, ATG3, DCTPP1, PPIF, CD79B, CGAS, NDUFB8, DDX60L, CHP1, AQP9, LAMP3, ATP13A3, SMCHD1, CXCL10, SOCS1, ADAMDEC1, PRF1, STX17, SIGLEC1, LAP3, ENDOD1, ARHGEF3, ARID3A, TAF3, DGLUCY, SCARB2, PMAIP1, MYH9, SMAD7, H4C8, TLR4, CD59, EDARADD, ZBTB7B, OPTN, NCF1, ACYP1, TOR1B, CHST15, SET, N4BP1, C17orf67, RAB31, HPS5, RPS6KA5, OSBPL9, PRADC1, C8orf33, RPS6KA3, FRMD3, ADPRM, HSP90AB1, FGL2, SMU1, NAPA, TNFRSF8, KCNN4, PRR5L, BBX, PLIN2, APOL6, ARL3, DAB2, SMS, TMEM229B, CBR1, PLAAT3, TPMT, CD44, ERO1A, CUL1, B3GAT3, JAML, RBCK1, CXCL11, MCOLN2, SP110, DEDD2, CD14, ABHD14B, FAS, SDC2, NHLRC3, PROCR, HSPA1B, SOWAHD, CD40, ITFG2, CATSPER1, FLYWCH2, TSLIG3C, CMC2, CCL22, CD274, RPN2, PKD2L1, TAPBP, PREX1, PHACTR4, NCOA7, LYPLAL1, UCK1, ARB2A, ETNK1, RHBDF2, TANK, PTP4A1, C21orf91, TIPE1, NXT2, NUMB, KLHDC2, THBS1, POLR2E, SERPINB1, TIPARP, DNPH1, CFLAR, SCPEP1, ARHGAP27, RAB29, MASTL, EPSTI1, ERCC1, GPR180, RIPK2, CALCRL, PPM1M, CDC73, DAP3, PTRH1, NXT1, CD101, EMP1, TIMP2, CASP7, SLC37A1, DHRS9, GMPR, PRAM1, DUSP5, BTG3, MEFV, SAXO6, PARP14, NDUFAB1, ELAVL1, DDX52, MS4A4A, H2BC5, PRDX5, KLF6, MMP19, LILRB2, PIM2, HMOX2, STK3, TRIM21, PRKD2, FMR1, TMEM160, ZNRF2, LPIN2, EIF4E3, ATP2B1, GJB2, NDUFS1, MFN1, HIP1, CLEC2B, REV1, ASPSCR1, CLIP4, IKBKE, ABCE1, NEK6, SLC30A5, CNPPD1, SAP18, C1GALT1, PCM1, RPL26L1, DUSP23, CLMN, TNFSF10, CD180, LRG1, RUVBL1, CYREN, ARL5B, RUMY1, SMARCA4, PGP, FXYD6, IRF9, PRPF31, TAP2, ERBIN, IDH2, TBL3, BAZ1A, PRPS2, RASSF4, CDA, EHD1, AHCTF1, HAGH, OSBPL1A, BRCA2, NT5C2, KIF22, LAG3, DRAP1, GIMAP7, CCDC69, IDO1, C1orf35, USP34, SLFN5, PDE3B, PARK7, TMEM107, TNFAIP6, ELMO2, MED25, N4BP2L1, AKAP7, SAT1, TMEM205, LIPN, SDR39U1, CTSZ, DOCK8, GLG1, SLC38A6, ARHGAP9, RUFY3, HERPUD2, IFIT1, SFT2D2, KIAA0930, TOMM5, ADAR, SSB, GCNT2, CXXC5, ALPK1, SACM1L, AAMDC, ADM, HELB, TMEM123, ASL, FBXO38, RAB8B, AK4, FBXO6, ENG, ALDH16A1, SP140L, FASTKD4, NUP62, RNF19A, TLR7, NABP1, NECTIN2, GUCY1A1, IL6, RANBP6, GLIS3, TRAPPC2L, SELENOM, TNK2, IFIT2, HEXD, ARL8B, CD9, PLOD1, CCL2, CORO1B, SRD5A1, KMT2A, IQGAP2, VPS51, CDKN2B, TBCD, CBX1, RPGR, FERMT3, RPL17, SLC35A5, PGAP1, MRPL17, ST3GAL5, GPR155, SFMBT1, MCOLN1, GMDS, CDKN1C, TRIM38, MICB, RERE, H2BC21, STX3, CCR1, MITF, CKB, SHFL, ARHGAP24, IFI35, BATF3, USP15, KDM1B, OSBPL5, SRSF6, H2BC11, PCDH12, RUBCN, GRIN3A, SP140, IRF8, ARMCX1, SEC16A, TFDP2, SLFN12, TIMMDC1, TRADD, PSMG3, PMEPA1, SLC27A3, RNF213, GSTA4, GRAP2, GLRX, CCDC85B, SH3BP5, ANKRD22, UTP11, NUDT16L1, MIA3, TBXAS1, IL27RA, SLC49A3, TAGAP, RPIA, MRPS34, NFKBIL1, PPP1R17, CDS2, ACAA1, THYN1, LILRB4, AMPD2, PLXDC2, GALNT1, RFX2, TNFSF13B, CRTAM, SUB1, PID1, TMEM106A, S100A2, RIPK1, LRP1, CYBRD1, RNF114, METAP2, TRIM56, SMIM14, NBN, PGD, ATF5, ARK2N, ATXN1, AIMP2, SELL, MDK, NUB1, SLC18B1, IRF2, ATP13A1, NT5C3A, GBP5, DHX57, DTX3L, OAS1, TIA1, C2, RILP, CCL23, FIS1, GEMIN6, UCP2, TMEM204, TPM1, TPST2, RUMY2, PRLR, BAG3, GBP4, SLC39A8, LMO2, SLC38A5, CLEC4F, CYTH4, TNFRSF12A, S100A8, FKBP11, ETV7, PDCL3, DDX60, GBP3, RBMS1, MXD1, DUS2, RANBP2, CX3CR1, EXOC3L1, RMND5A, PHLDA1, PLAC8, GLOD4, A1BG, SIDT2, SORL1, TBC1D9B, TSPAN13, JAK2, BET1, IFIT3, DAPP1, BATF2, DDX55, VSIR, MCRIP2, GCLC, RNF19B, APOBEC3C, TNFSF18, EEPD1, GCH1, NASP, DENND2D, ORAI3, CSRNP1, NFIC, RGL1, ANKRD27, ZNF277, ADK, RANGRF, NUPR1, EML3, CMTR1, SLC2A8, FAM8A1, PHF20, PDCD7, OXA1L, TMEM63A, PRKAR2A, PTDSS1, PCGF5, RPL7L1, CAMK1, GPD2, SEH1L, ZNF217, RPL5, XAF1, IL15, ZNF684, MED13, ENO1, DDX46, GART, RAB8A, MLKL, ST8SIA4, FMNL2, DCK, GLT8D1, FGD2, BLNK, TKT, NAA25, CCDC50, PARP10, MAPRE2, PLAAT2, THOC6, GBP7, PSME2, PMM1, GLIPR1, HGF, FFAR2, IRGQ, CLEC5A, PLD4, ERC1, ASGR1, PLSCR1, HRAS, TLK2, CD300E, GNB4, MELTF, BICD2, GIMAP4, RASSF2, ELP2, ARL8A, TDRD7, PLAAT4, PPM1K, RBMS2, IFI44L, CNTRL, MARCKS, ANXA2R, BARD1, IFIT5, TMEM60, TAFA2, MYG1, TMEM14C, HESX1, TRIB2, C1GALT1C1, PRRG4, STX11, SLAMF7, DPEP2, SNX5, MAP1LC3A, GLT1D1, HS3ST1, NSMCE1, SEC63, CEBPA, CD69, TMEM140, MEF2A, DDX27, BTN2A2, RRAS, TMEM268, HSH2D, VCPIP1, TMEM218, LILRA3, STAT1, DEK, NAXE, MTHFD2, DDX18, SGTB, PSMA2, RASGEF1B, BST2, ZNF511, RIN2, SEMA4A, PARP9, TWF2, C1QA, CREM, PRR5, ALG3, ARHGAP18, RPS6KA1, EIF4EBP1, CCDC71L, SAT2, TMX2, ARHGDIB, GRHPR, EPB41L3, UBL4A, CAT, MAP3K20, TMSB10, TMEM14B, PMPCA, NUP214, EIF2AK2, PRKCE, CHST12, RPP25, TCF4, FAM111A, HDHD5, CARD9, MX2, GCA, DIMT1, CPD, HIPK2, HDX, FMNL3, HSP90AA1, CHRNB1, ARL16, TENT5A, CAMK2D, LAGE3, STX18, BCL6, CHMP5, LGALS2, VNN1, TNFSF14, GAPVD1, VPS26B, CCL7, IFITM2, ACOD1, GTPBP2, GNA15, RSAD2, FBXO7, TRIM69, MCEMP1, RBM43, HAPLN3, S1PR4, CDC16, BLZF1, IRF7, SAMD4A, UBE2S, FAM177A1, NEDD9, CPEB4, TTC38, UAP1, RASGRP3, DTYMK, KLHL18, YBEY, CYP27A1, IL4R, CD38, SLC30A4-AS1, ATP6V1H, NFATC1, HSPB1, VCAN, KLHDC7B, BCCIP, DDHD1, SNRNP25, CD1D, MRNIP, MRPS15, HES1, YWHAQ, HERC5, TUBA4A, ATF3, FUCA2, ADRB2, PML, RTP4, PHF11, IFI6, SPATS2L, NAGK, C3orf38, AIDA, STOM, KLHDC3, RCN2, TOMM40, LMO4, KCNAB2, ZBTB43, GADD45GIP1, PIK3AP1, TRAFD1, TEX264, RMI2, RALB, CXCL3, PA2G4, CKAP4, FNIP2, IGSF6, CCNA1, PARP8, IFITM1, OAS3, PRPSAP2, FCGR1A, ST3GAL1, HK2, GTF2B, UBE2F, TGM1, QSOX1, DECR1, PARP12, PDE4B, NADK, GCNT1, RIN3, LY6E, JADE2, UBE2L6, HERC6, AXL, DENND1B, CACNA1A, PPP2R2A, SLC6A6, CXCL2, GPX1, MAZ, SMG6, CCL8, TRIM22, HES4, BCL7C, HINT3, G0S2, BMAL2, ADPRH, CD48, STAP1, CORO1A, CFB, CNPY3, ZNF428, TSTD1, PSMD14, UNC93B1, TXN, RBMX2, KCNJ2, LGALS9, TTC39B, ZNF37A, PARP4, MCL1, TCN2, ERCC5, BAG1, TRIM14, FUT4, CD27, ZNFX1, RABGAP1L, PNPT1, DNAJC13, AGO1, CNDP2, CFAP20, ECI2, PPA1, MORN2, UBXN2A, HDAC6, UBA7, PLA2G15, SLC15A4, NADSYN1, ZNG1E, ZC3HAV1, LGALS3BP, ZCCHC2, EGR3, OSM, SRGAP2, CH25H, C1QC, SNN, ACTA2, PARP15, CD151, GALM, CMKLR1, IFI27, LMNB2, CNN2, MOV10, SLC25A11, METTL18, NLK, PI4K2B, CA1, WDFY1, CASP4, TENT4A, FUCA1, TRIM25, CCL3, PHACTR2, COMMD3, CRIP2, LILRA5, LGALS8, DNAJC15, YIF1B, APPL1, VASH1, SH2B2, PFKP, ISG20, DEFB1, APOL2, PMP22, TAP1, UBE2D1, CISD3, ID3, PNPLA6, FOXN2, IFI16, CD72, SNX18, GNA12, TBC1D10C, CLEC2D, IGFBP4, ABCD1, PSMB9, HPS4, SYNE2, P4HTM, IFIH1, SAMD9, RELA, SERPINB9, GFM1, EBI3, SDSL, ADAM19, TAGLN, RPL6, PFKFB3, RBBP7, PBXIP1, STAT2, TFPT, LCP2, USP33, C9orf72, FAM241A, VEZF1, FURIN, UCKL1, SIRT2, CENPW, WARS1, SNX6, HTRA2, PHKG2, PELI1, IER3, CXCL12, VAMP5, APEH, PMVK, BMF, CDC42EP2, ZBP1, SCLT1, MKNK2, CYP1B1, NCOA2, RAB34, EBNA1BP2, ACOT9, WDR18, ATL3, KIAA0040, SCGB3A1, QPCT, SPSB1, IFITM3, GAPT, KLF7, BLTP1, STIMATE, FCAR, RNF138, GADD45B, CLIC4, SDHAF1, FAM89B, ECH1, PDGFRL, SP100, PRDX4, ADPRS, NECAP1, NIBAN1, DRG2, CXCL8, HBEGF, CD163, MSR1, TELO2, TMEM134, SPTLC2, SLC35E3, GTPBP1, SLC4A7, GFER, MX1, IL1RN, GIMAP2, PPM1D, ITSN1, OASL, SRSF4, VNN2, GUCY1B1, TARBP1, ARHGAP25, RGCC, CST6, PABPC4, TPST1, ABHD5, MANBA, ELF1, TREX1, NEXN, FCGR3B, EIF4B, HSPA1A, SNX10, P2RY11, GTPBP4, CLIC2, FKBP5, ECHDC1, TMEM186, SLC41A2, COASY, CPED1, MS4A6A, APOBEC3G, HPSE, CAST, SCIN, JUP, GALNT11, WDR41, GIMAP5, SCML1, APOBEC3A, AGO2, RAD9A, ISG15, HNMT, TIMM13, LILRB1, YPEL3, MOB3C, ZSCAN16, FEM1C, SMARCC1, HAVCR2, ICAM4, TBC1D7, EDEM1, EXOSC7, PLEK, DYNLT1, PUSL1, H2AC6, NINJ1, C1QB, SGPP1, NOTCH1, PABIR3, LMNB1, APH1B, APOBEC3F, SLC66A2, COPRS, CCR5, EIF2B5, EIF2B4, SLC25A28, CCSER2, BIRC3, INSIG1, TAF1B, TCTA, SERPING1, ILKAP, HIVEP3, DRAM1, SAMHD1, NSMF, CTSL, GIMAP8, NLRC4, RTCB, IFI44, ARRB1, ZC3HC1, PATL2, PPARG, TRIM5, GSDMD, SLC39A3, FOS, KDM6A, DHX58, NELFCD, DNAJB4, PI4KB, BTN3A3, MAP4K4, CCR7, CLDN23, PDK4, GM2A, MAP3K4, CIRSR, BRIP1, PDE7A, GANC, ZNF780A, ANKFY1, RPS6KB2, MCTP1, ADA2, ZBTB4, DNAJA4, CD164, LTA4H, NME3, ITGB1, WBP1L, IL4I1, AKR7A2, TRIB1, XRN1, LYPD2, HIBADH, PHF19, HACD4, MLLT1, SNX2, TIMM10, CEP19, MYL12A, SCIMP, SAMD9L, METTL25B, THUMPD3, CTSC, SLC11A1, TFEC, ZNG1B, ODF2L, EHD4, PATL1, BTN3A1, UBE2Z, ABCC3, STAC3, PPAN, CMPK2, S100A12, IGFBP7, MOB1B, CCRL2, TMX1, PTGES, ENPP2, MNDA, HMGN1, EXT1, KPNB1, RNF130, C2orf68, CD80, EIF3L, GOLGA4, EDN1, RIGI, POP5, CSTF3, IL1B, ZNF496, CASP8, H3C4, PAPSS2, CASP10, HACL1, TYMP, SIGLEC10, ASCL2, EFNA4, RHOF, TASL, ATP5MC1, PLEKHF2, SDS, SKI, HDAC1, BCL2L14, CERS6, DNAJA1, CXCL9, MACO1, LYN, PARP11, MT2A, EXOSC9, UBAC1, CYB561D2, GBP1, GNG5B, RICTOR, TVP23A, NMI, PSMA4, THAP11, APOL3, GPR141, TMEM141, USP18, KIFC3, HELZ2, APOL1, SIVA1, TMEM147, PWWP2B, BLVRA, MPHOSPH6, NAB2, SMPDL3A, C1orf122, CD2AP, OSGEP, FCN1, EIF3B, RBL2, OAS2, PRXL2C, SELENOO, CALHM6, TAX1BP3, DNAAF1, AP5B1, IL27, CASP3, ITM2A, RRAGC, SLC31A2, RRBP1, TRANK1, KCNMA1, P2RY6, ZDHHC24

Column: NIHMS921103-supplement-supp_table1.xlsx-megakaryocyte-Unnamed_0; NIHMS921103-supplement-supp_table1.xlsx-megakaryocyte-featureData_symbol
Caption: expressed genes (logFC > 2, FDR < 0.05) in at least one cell type (**Supplementary Table 1**)
Genes (106): HAPLN3, TRIM22, GLIPR1, CCR7, TNFSF13B, IFIT3, LY6E, TMSB10, SAT1, GBP1, CMPK2, CD164, DDX60L, FTH1, IFITM1, TNFSF10, CXCL11, OAS1, SOCS1, OAS2, PLAC8, PSMB8, PPM1K, OASL, EPSTI1, SHFL, IFI44L, HERC5, PSMB9, SELL, SYNE2, CCL8, TSPAN2, PSME2, STAT1, NUB1, IFIT2, IFITM3, RBCK1, IFI16, HERC6, PSME1, PNPT1, PARP14, IFIT5, LAP3, RTP4, GBP4, OAS3, ANXA2R, GBP5, IFI6, SP110, SAMD9L, TARBP1, GIMAP4, TREX1, CHMP5, PLSCR1, PSMA5, IRF7, GBP2, TRADD, TMEM123, SAMD9, NT5C3A, RSAD2, IFITM2, IL1RN, VAMP5, SPATS2L, ISG20, SP100, ISG15, CLEC2D, DHX58, PHF11, S100A8, DRAP1, GAPDH, MT2A, UBE2L6, IFI44, CXCL8, LGALS9, NMI, HELZ2, MX1, IFI35, CXCL10, XAF1, DYNLT1, IFIT1, CD48, IFIH1, MX2, ADAR, GIMAP7, RIGI, CHST12, APOBEC3A, FBXO6, PARP9, EIF2AK2, RNF213, IDO1

Column: NIHMS921103-supplement-supp_table1.xlsx-dc-Unnamed_0
Caption: expressed genes (logFC > 2, FDR < 0.05) in at least one cell type (**Supplementary Table 1**)
Genes (567): APOBEC3A, SP110, MIER1, MRPL17, TKT, VMO1, EHD4, MZB1, LGMN, COTL1, PSME1, NUB1, SP140, ENDOD1, CREB5, HERC5, SEMA6B, P2RY6, BST2, IFITM3, MAD1L1, SDC2, DOK2, NAGK, SCT, EEF1G, DRAM1, CXCR4, SMARCA4, PDGFRL, RIPK2, TPMT, CNP, WARS1, LTA4H, FXYD6, HAPLN3, TOR1B, TAP2, SAMD9L, PLXDC2, TMEM50A, FAM177A1, B3GNT2, IRF8, TFEC, DCK, FHL3, DECR1, RAB8A, MYOF, IL15, SLFN5, PLAU, PLEK2, SIRT6, CYP1B1, PSMA2, IL4I1, PLBD1, C1GALT1C1, TRIM21, GBP7, CXCL9, GSDMD, CD47, PI4K2B, CHST12, DENND1B, ARL5B, APOL3, TNFSF13B, SHFL, SH3GLB1, SSR3, ATP1A1, ISG15, CGAS, CAST, ENG, SCARB2, IFIT1, ISG20, PPA1, ATP6V1H, ZMIZ1, SSR1, CD48, PNPT1, RTCB, RGCC, PARP10, SLC35B1, CLEC2B, SPSB3, KIF22, MYD88, APOBEC3G, ALKBH7, TRH, SNX10, GLIPR1, PID1, PALLD, EXOSC9, PML, GNB4, UNC93B1, CCND2, LGALS9, ACTN1, RPL4, UNC119, IRF2BP2, SELL, AVPI1, IRF7, PHF11, RAB32, MYBL2, APPL1, CXCL8, LGALS2, HMGN3, DUSP5, C5AR1, CTNNBIP1, LGALS3BP, PKIB, HNRNPA1, MX1, TRIM56, RBBP6, APOL2, NMI, TMSB10, PRPF38B, KARS1, NAPA, MRPL15, POMP, PSMB8, SORL1, BAZ1A, RAB31, MT2A, HAVCR2, BIN1, IFI44L, NCBP3, TLR7, IER3, TAP1, UBE2L6, GLIPR2, SLC38A5, GBP1, CD69, APOL6, ASCL2, IRF2, FOS, APOBEC3F, SMOX, HMG20B, CLIC4, NT5C3A, GRSF1, TYMP, CYP27A1, TRAM1, CTSZ, NCF1, HSP90AA1, IL15RA, IFITM2, CXCL11, CLTB, NADK, CST7, CCL8, CNDP2, SAP18, CD164, IGFBP7, OLR1, TENT5A, GLRX, NCOA7, ARHGAP15, TMEM60, IGFBP4, SNX6, HSPE1, CASP3, ANKRD22, CLIC1, IFIT2, GCNT2, TUBA1A, RIGI, ARLN, BCKDK, EIF3L, HSPA1A, EIF2AK2, RBCK1, AP3B1, ARHGAP27, WDR41, CD9, CEBPB, SERPING1, ETV7, PDE4A, C3orf38, PHLDA1, CDKN2D, MASTL, TINF2, TAPBP, TASL, S100A9, CXCL13, PLAC8, RAC2, OPN3, PRKAG2, HSH2D, ESD, CLEC5A, NMB, ATF5, TDRD7, IFIT3, HERC6, CCL22, NUDCD1, CBR1, RPS6KA1, GADD45A, LAG3, CHPT1, XRN1, LGALS3, SPN, MAFF, PFKP, NEXN, ATP2B1, GZMB, PARP11, MCL1, HLA-E, DYNLT1, CD38, VCAN, CXCL16, CD36, S100A8, SLC31A2, JARID2, PSMB9, MYCBP2, FBXO6, CLEC4C, STX17, LY6E, IFI27, CLN3, CXCL2, CIRSR, MAP1LC3A, MNDA, TM2D2, LAP3, PLAAT2, TMEM219, TNFSF10, RNF138, MESD, ARHGEF3, TRIM14, OASL, SLC41A2, TMX1, WNT10A, S1PR4, EVI2B, ARRB2, PARP12, CASP4, PNOC, BBX, RTP4, SELENOO, TMEM106A, ARL5A, XAF1, ACAP2, INSIG1, JUP, CTSS, TRIM44, CXCL1, CTSH, SELENOS, LILRA4, PARP9, HOMER2, HESX1, GBP2, RILP, SMCHD1, CSRNP1, PLD4, OAS2, RELA, IDO1, TMEM273, CLIC3, CDC73, IL27, FGL2, KIAA0040, DNAJB4, VAMP5, ANPEP, FUT4, PARP14, CKB, BLZF1, TUBB2A, FUT7, CD274, ZC3HAV1, TRIM5, IDH3A, MACROH2A2, DHX58, TMEM140, TMEM138, RABGAP1L, HIVEP3, FAM50A, PPIF, APOBEC3B, MOV10, DRAP1, OGA, CKS2, CCNH, MPST, ATF3, IFIH1, ANTXR2, CASP8, MX2, GADD45B, STAT1, GCA, DESI1, SNX2, RNF114, OAS3, EVI2A, SSB, BRK1, ZBP1, GPX1, DTX3L, VEGFA, SMPD3, TRANK1, ADPRS, BAIAP2, ARHGAP10, OAS1, GTF2B, DLAT, OGFOD1, IL32, WDFY1, RNF213, PSMA4, PDLIM7, FAM135A, CCL2, AIM2, RAMP1, PHACTR4, ZNFX1, H3-3A, OSBPL9, AGO3, PTDSS1, GLA, MYL12A, IFI6, ANKH, MED25, KCNN4, CTSC, ARL6IP6, FAS, MAP3K13, CASP7, ZNG1B, PPP2R2A, GBP3, STAT2, PILRA, IFI16, IL1R2, COX5A, CD2AP, CCR1, PLSCR1, SIVA1, SLAMF7, PLA2G7, HSPH1, NKG7, TREX1, PAXX, CXCL10, CAT, CCSER2, SOCS1, TCTN3, BLNK, BTAF1, KLF6, IRF9, GSN, OPTN, RRBP1, CHD1, C12orf75, OSM, FKBP4, GCH1, SP100, TRAFD1, ATP5IF1, PLAAT4, CSRP2, BAG1, MAP2K6, SRD5A1, TMEM14C, CXorf38, SPATS2L, TSPAN13, BCL2L14, CNPPD1, ANKFY1, HSPB1, GBP5, CACYBP, SFT2D2, APOBEC3C, PAIP1, TFPI, STOM, ITGA4, SAMHD1, IRF1, CASP10, SPART, SDS, NDUFA9, RGL1, RAB29, IFIT5, SMC6, RRAGC, FXR1, ATG3, CLEC2D, RDH14, TNFRSF4, CD1D, TGM1, CALHM6, BIK, FOXN2, AHSA1, HELZ2, SUB1, IFT20, GPAT3, ADAR, TIA1, DDX60L, ODF2L, LYN, PHACTR2, CMPK2, CPSF6, PDE7A, KPNB1, MVP, SP140L, CCR5, TOX4, MAP1A, TNFSF18, BLVRA, GBP4, FGR, CORO1A, IFI44, BCL11A, FLNB, MAP4K4, BLVRB, ATF6B, ILKAP, IFNGR1, CFLAR, SAMD9, MAT2B, USP15, PNRC1, GMPR, IFITM1, ARHGDIB, MRPL32, DNAJA1, SLC25A33, ZNF511, ZFAT, PRF1, PDCL3, TYW3, ITM2C, FGD2, RSAD2, EPSTI1, TPI1, NIT2, SLC43A2, JAML, MIA3, GPR141, IL1RN, LILRB4, PLAUR, HES4, NSD1, EMP1, DDX60, SPTLC2, GPR180, PSME2, TRIM22, HSPA1B, PCGF5, HLA-F, PPM1K, LEPROTL1, CHMP5, SMIM14, LILRB1, OAT, IFI35
